Paper: PMC6988342
Source: Rummagene, which extracts columns of genes from supplementary tables. Genes are given as human symbols even where the study used another organism, and not in the table's order.

Column: 13073_2020_710_MOESM5_ESM.xlsx-Gene-microbe_Spearman_corr-Additional_file_5_Spearman_correlation_between_genes_and_microbes
Caption: role in the pathogenesis of gastrointestinal cancers in CF patients, we considered correlations between 2**5**  Additional file 5: Gene-microbe and microbe-microbe correlation
Genes (45): LRPPRC CCDC28A PPP1R14B ATIC GINS1 MDN1 MCM4 GCNT4 TBX10 ILDR1 PAICS UNG SESN3 DUOXA2 GINS2 DUOX2 TFAM HELLS GSTO1 ZC3H12A ABCA9 ZNHIT6 NUDCD1 CMIP CDC6 CDC7 UCP3 TICAM1 TAT NAPSA RPLP2 FAM120C FAM111B MUC5AC ALYREF EIF3J TRHDE TMEM97 CDCA7 NUDT14 MRPL17 KIRREL3 DPP10 LCN2 PTGFR

Column: 13073_2020_710_MOESM3_ESM.xlsx-DEGs-Additional_file_3_Differentially_Expressed_Genes_between_Healthy_and_CF_at_0_05_FDR
Caption: counts from the remaining 16 CF and 15 healthy samples. Using DESeq2, we identified 154**3**  Additional file 3: Differentially expressed genes
Genes (1506): UTP11 URB2 SNRPA1 MACROD1 MYO7A RPS15A RARRES2 ZNHIT6 ANKRA2 EXO1 RBM33 PEX3 DCAF13 WDR36 CLN6 POGLUT1 SLC35F5 RPL13 RND1 ACAD8 KIAA2013 PFDN6 EEF1E1 MYBBP1A MSTO1 POP5 DPH5 SLC66A2 CTU2 FASTKD2 PSMA4 IVD HNRNPDL FLAD1 DCAF11 CHD4 MBNL2 HELLS CCDC86 RNF144A ABCB7 SRP19 M6PR HIRA NSUN2 NUP93 FAM47E-STBD1 RCL1 ATP13A4 RTEL1 SKIC8 CYP3A7 SLC49A4 ZNF629 PDLIM1 EIF2B3 NAA25 KRTAP5-5 NAXE TIFA PRSS8 KCTD12 ADAM15 ORAI3 RAP1GAP2 PCSK5 PUS10 FH GTPBP4 BCO1 CDK19 TNFRSF6B ORC5 MSI1 KDM1A RETREG1 AVIL WIPI2 RNF170 USP31 ALDH6A1 PI4K2A GSS HNRNPA2B1 PLA2G6 RASA4 C2orf42 RPP30 ST14 PRPS2 GCSH LRRIQ4 RP9 NDUFAF2 SLBP ZFP36L2 HAUS7 PLBD1 TOMM5 ARHGEF37 GNL3 PLXNB2 CDH3 HNRNPA1 TLR3 GPAM NR2C2AP FCHO2 DERA RACK1 MRAP2 WDR43 RTN4 LTC4S HSD17B11 EIF4G1 OPN1SW TSR1 ZNF518B BOLA3 AS3MT WDR12 ITGB4 UBIAD1 CCT8 RPS17 SLPI NPM3 AGAP6 CTSD EIF3J EML4 EIF3E MALSU1 UTP3 KAT2B EIF3M MRPL50 C1orf116 PHETA1 RPL37 CBLB HYOU1 SACK1F NXPE4 TDRD7 MRPS35 RHCG G3BP1 RANGRF RPS21 TERF1 TMEM147 FASTKD4 MPV17L FAM20B UNK CCAR1 POM121C POMGNT1 PI3 PCSK6 TRAP1 PUS1 IRS2 MAB21L3 DDX28 MED9 CTSG SFXN3 ARPC5L WDR75 SP140L CAPN2 RMND5A ZC3H12D CPEB3 MAPRE2 PPFIA3 EXOSC9 IPO5 UTP4 SDF2L1 AFAP1L2 CDK4 TTC19 C6orf89 BICDL1 PUS7 EXOSC2 SLTM RPL22L1 LGR4 ZNF488 CYP2C8 LMNTD2 ENTPD3 DHX9 TOMM6 BCCIP IFRD2 TIMCC FKBP1B PPA2 DDX19B KNG1 EWSR1 DNMT1 PTGFR BEX3 NAT10 DMAC2L THAP8 DNMBP MRPS22 ATP8A1 HMBS NUP205 RTL6 HECA SNX33 PIH1D2 B4GALT7 GCNT4 SLC12A6 PSORS1C1 GPX2 GEMIN6 CETN3 FBXL4 CBLN2 TIMM22 FBXL20 VGLL4 TTC4 LAS1L NOC3L EXOC3 AIMP2 FMO4 MRPL17 MED27 BUD23 MGAM TP53INP2 GBA1 TMEM126A GINM1 EEF1B2 REEP1 KCNK6 YTHDF2 TRIM27 NWD2 MRPL15 WDR89 PTRH2 IL17D FARSB POP1 LMBRD1 TMEM82 LRRN3 SLC5A11 DDX55 BTG1 TRMT11 MS4A2 B3GALT6 HLA-DQB2 CNKSR3 MUC5AC ABHD4 TMEM191B DHRSX GRHL1 SF3B3 SSH2 BZW2 PLXDC2 DHX33 DPH2 CETN2 TOMM40 LAGE3 VSIR SEMA6A EPG5 TBC1D2 MDN1 HSPA14 GLB1 CYREN IL22RA1 ACTMAP WDR76 UQCC2 PRAP1 RPF2 SFXN2 INSR MTERF3 FAM114A1 ZBTB9 NCK2 CLCA4 PCBD1 TPSAB1 DCTD RPL18 ADAMTS17 TNIP1 ABCA9 NIFK PAXX MCTP2 CASP9 FRK NEDD4L BIN2 CYP2C18 LEPROT TFAP4 REEP5 PCNA FANCE DHTKD1 GRPEL1 MARVELD3 SLC18A2 CERT1 TOMM22 CDC25A DDIT4 FBXO48 TMEM205 ABLIM2 SLC6A20 OXGR1 MRPL47 TAF9 FEM1A IL18 NOL6 TRAPPC13 PTGES2 LGR6 ZBTB37 ABCB9 AGPAT4 ZER1 MRPL36 NOP16 ZNF232 SOAT1 CACNB2 COPS6 CNPY2 EIF5B ARAP3 RAB6B IL10RB RRS1 AREL1 TERT TTC27 MTFP1 POFUT3 SLC7A1 RPS8 TDP2 TPP1 WDR74 MUC13 PPP1R3D OXSM CLRN3 CNGA1 SCIN TMEM223 PYGB RRAS PEBP1 MINDY2 SLC45A2 ACVR2A DDB1 FBXO33 KDM3A POLR3G ZMYND19 MARCHF1 TRMT6 TMPRSS3 GEMIN2 RNF145 RNASEH2C RAB31 ELAC1 PPIF SLC1A7 DDX20 ARHGAP12 EIF3B TIMM8A CFAP298 NUFIP1 USP36 RPL38 HSDL2 STX18 LPIN2 SDHAF3 SBSPON ITGB6 ABCA5 OPTN TUBB2A RPS9 OXCT2 AIMP1 NAP1L4 RARS1 CCDC71L GLMN ANKRD22 ASCL2 CPAP DNASE2B UBQLN4 RFC4 SNRPE TP53INP1 DNAAF2 SNRPF WAPL EEF1AKMT1 DDX18 NUDT14 RPL37A DNAJC8 UQCC5 IL1RAP MMACHC NFRKB RPL21 RPL29 MPHOSPH6 LARP4 ZNF491 CDR2 MRM2 RPS7 MED1 METTL17 COX7A2L ZNF367 MRPL3 SLC71A2 ZNF213 GTF3A PCYOX1 TOM1 SLC38A9 SH3KBP1 UNG SMYD5 ZMYND8 RPL18A TIMM50 PSG4 MPHOSPH10 BNIP3L HECTD1 SLC25A17 TIMP2 GPR35 EGLN1 ZNF77 ADSL SERBP1 PIGW BEND3 TMEM144 ZNF641 PNPLA2 PPP1R3G HBP1 CHAC2 EARS2 PRPF40B EIF5A RPL30 SPPL2A RBM26 PAICS RLIG1 TCP1 EGFR GLMP PSPC1 COIL PHB1 SIDT2 RIPK4 HPGD HSF2 NUDCD1 KLC4 TNFSF15 KCTD7 EPM2A BNIP5 RAB11FIP1 PGAM5 IPO11 TBC1D17 RIOK1 PDCL3 GNLY TOMM70 SLC25A23 MPV17L2 TOMM7 RPL14 FAM222B AQP12B NCOA5 RPS16 RXYLT1 EIF2S1 CTPS1 TSPAN1 PTPRJ ESPN IDH3B BCL2L14 TMEM52 EVA1C GFM1 UBE2G2 UBAP2L FASTKD3 CMSS1 VRK1 HDC DNAJC16 ERBB3 TSPYL1 MFSD11 NDNF ITPA TM4SF20 RPL24 COL4A4 HDIP1 CCL28 PARP2 ABTB1 GCFC2 PMS1 NPR2 GALNT12 CSE1L METTL1 ZDHHC11B MPZL3 TM6SF2 RPS27A LIF LRRC56 GLG1 TMEM140 GLRX3 BSDC1 AAMP WDR46 BYSL SLC35A5 U2SURP TIMM21 CCN1 VMA21 ALDOC MAOB MAN2B2 SWT1 ADRA2A CCL15 RPL36 CDC7 MARS2 ZNF793 SP100 CCT6A FAM133B HSD17B8 RNASEL NOLC1 CACYBP THEM4 DDX47 BCLAF3 RPS29 CYP2C9 SNRPG WASHC2C FAM81A MYORG SSB POLE3 DPH6 PIGY DUOX2 SOWAHD CHID1 ZMYND11 STOML2 ECH1 CHMP3 ALDH1L1 FUT3 ALG5 FCGBP NME2 MAN2A1 SYT13 LYAR ACTL6A LRPPRC MCOLN1 TMEM102 PSMA3 PARVA PFDN2 MCM4 C1orf21 RPS14 IYD CTTNBP2NL EPHX2 WDR5 MRPS23 SLC35B2 ATP6V1C2 CPSF4 CREBRF PPP1R21 CEBPZ PRMT5 DCUN1D5 LCMT2 CCNJ SRSF3 COPS4 DHRS3 RRP36 DRAP1 NAPSA ALDH5A1 RPL10A TYW2 UFSP2 PIGR BEST2 NOP56 SWAP70 RPL15 GSTO1 AMDHD2 NAA10 PLOD1 VARS1 UQCRH MAGEH1 ALKBH2 CDCA7 PAM16 RPL36A STPG3 TNFRSF12A ERO1B E2F6 ANAPC7 SNRPB ADAT2 TBX10 YBX1 ANKRD27 EXOSC5 CDC45 KLRG1 CACNB1 LDAF1 KIAA1217 PLCG1 DNAAF10 PSEN2 SGMS2 TMA16 RPF1 ATXN10 ALDOB CSTF3 NAGA TMC5 PROM1 MRPL52 ABCA6 SNRPB2 CTSV E2F1 AEN THOC7 MIOS RBM27 LCN2 RPL34 RPIA FAM120C TASP1 ALDH1B1 PUM3 RNF103 HAT1 MTX1 DHRS4 NSUN3 TCEAL1 MRPS17 BDKRB2 STBD1 TSPAN12 KLHL17 BNIP1 TIPIN ANTXR2 RARA DLAT NAA38 PPIH PPRC1 SLC25A4 SPON2 SESTD1 ELP6 MSLN HNRNPR UCHL5 RCC2 CCT7 RWDD1 NGRN MRTO4 RBM3 LYSMD2 RPL39 PARK7 SLC25A32 MIA3 ZFP36L1 RANBP1 CTDP1 SLC16A13 IKZF2 PAGR1 ITFG1 FARSA UTP14A CDC123 SMPD1 ZC3H12A ADGRF4 TMEM120A MICU1 CBS TRABD2A ATR CHCHD2 NDUFAF8 SYNCRIP EMG1 TMEM171 JOSD1 NUP54 FDX2 YPEL2 OBI1 UROS ORAI1 ZMYND15 POLR1C MRPL32 SUMO2 FEN1 RPL26 EEF1A1 UMPS COX11 MSH6 LOC102724594 MID1 RRP7A NDUFAF5 MACROH2A2 IFIT2 TMC6 CBX3 MRPL11 ATL1 PDE3B NFIL3 COL5A3 CCNO CHCHD4 TIMM13 CAD SMAD3 DNAJC2 PPM1B RETSAT SSBP3 GAR1 TTC22 LSM2 RNASEH2B MCM2 TIMM9 RNF34 NOP9 MRPL20 TRMT112 SSUH2 RPP40 HDGF TPK1 PA2G4 TSPAN7 DQX1 B4GALT2 ROR2 RPL22 EPRS1 GOLPH3L RNF125 RIOK3 PDE12 KIAA0513 AFG2A RPL17 MIMS1 DUT RCN1 DPAGT1 ETF1 RTN4IP1 AMACR PCLO MESD NUCLEOLIN CILK1 CTTNBP2 IFIT1 HEATR3 ZNG1B RAN CASP5 HSP90AA1 QTGAL BIN1 CDC37 FLVCR2 MKKS MANF RHBDL2 MTHFD1 METTL3 ZCCHC17 NOL7 STIP1 RSL1D1 NOB1 DDX19A DDX56 SLC10A3 PARP4 HNRNPD HYAL1 TRIAP1 NIPSNAP2 SOWAHC ACSS1 MARCHF2 ULK1 PRMT1 IBTK TMX2 ZNF763 NPAS1 GRAMD1C OTUD1 ALYREF TMEM35B HSPE1 CTDSP2 RPL23 PIK3IP1 LATS2 CMC2 YRDC SESN3 CHCHD3 MAT2A SIVA1 C1QBP SERINC5 CAMKK1 FITM2 MB21D2 DNM1L KNTC1 SET DEFB1 BUB1B-PAK6 PDCD2L MCM3 DNPH1 ZGRF1 SARAF SLC4A2 NDUFAF3 PPAT PPP1R14D MRPL16 IVNS1ABP POLR2G GCDH FIGNL1 SHISAL1 NDUFA9 EXOSC1 ENOPH1 KCNH1 RRP1B WDR77 RPL31 PLCL2 PRMT2 MBNL3 ATAD3B GART IKBKE KLHL24 ARRDC2 NAA20 CD55 NUP35 FADS6 PPP1R14B MKRN2OS TSEN15 UBA2 RDH10 LIPC RPS10 NUP85 ILDR1 NIT2 GPAT2 MLPH EIF3I MEST SERINC3 PRKRA APRT APOB MISO1 TM4SF5 SNPH RETREG2 ATP5MC1 PRKCA RARS2 DCAF1 DMC1 DPP10 ZHX3 TWF2 SLC25A19 RPS12 BTD SERPINE1 CA4 NOP14 TTC7A RASSF6 EDN3 RCN2 SEMA4F PSMD7 HDHD5 MOAP1 RPS3 CCND2 NKRF TMEM97 RPS20 PEX7 AARS1 SMPDL3A KARS1 PDF DSP PEMT GGH CIAPIN1 POLR1E RFC5 BCAS3 LONP2 THAP7 ADGRG6 THOC6 EEF1G SFPQ SRSF2 RPS5 DNAJA1 ATP5MC3 SPATA6 LARP1 ILF2 ECE2 MRPS26 MRPS9 FBXL5 RB1CC1 PPM1A MOGAT2 GDPD2 TMEM201 KANSL2 E2F3 RPS6 GPER1 LOX SUPT16H BCAS1 TSPAN6 ALG8 SLC2A12 JAK1 ATXN7L1 PLA2G4F SAR1B KIRREL3 EXOC6B TAF15 KBTBD6 ZNF593 CCNG2 EIF4A1 LSM11 SURF6 RPS25 CALCOCO1 DAP UBE2B DNAJB11 RPL6 BCL2L10 SMAD2 NSA2 CWF19L1 FXN NUDT6 RBFA SLC38A5 RPL11 NBN RPL23A CLCN6 C1orf115 TRA2B SRSF7 FAH OLA1 DDX10 FIBCD1 LTV1 MGAT1 CYB5D2 RPL3 GMPS ZNF845 YPEL3 PRMT6 STEAP3 ZFYVE26 RPS23 ADPRHL1 SAT1 DSCC1 BMS1 HSPD1 RPL7 NUTF2 INPP5K FKBP4 MTPAP MATR3 MAP1LC3B ZC3H12C PBDC1 SH2D3A CHMP1B CHEK2 GNA12 PNO1 TOR3A EIF2A GCC2 KCNMB3 GINS1 GALNT15 PAK1IP1 RUVBL1 CPAMD8 NIPAL3 TFAM DNAH14 MCM6 P4HA2 DDX1 CMIP EIF2AK1 ATXN1 RPS18 TAF1D HPDL COPS3 TICAM1 RPL35A NOP58 UTP18 COXFA4 PNPT1 KAT2A PTPMT1 PHKG2 FAU FAM111B ABCE1 REEP3 MAGOHB HDDC2 SLC3A1 CRADD DOP1B ZSWIM6 UHRF1 EFCAB12 TCERG1 OGA SAPCD1 SRSF1 TMEM61 RASGEF1B TP53RK TNFSF10 CLNS1A MTAP RMP64 SIRT2 NPY2R MRPS6 SCARB2 VNN1 RPL32 GABRB2 TSHZ1 AVPI1 DDX21 KPNB1 UBL3 MRPS25 METTL2B GABARAPL1 RBP2 HSD17B4 RPL35 POLA1 RPUSD2 SNRNP40 MRPL24 CCT4 EBNA1BP2 UBXN7 ZBTB35 BRIX1 LAMA1 DUOXA2 SVIP HSD17B10 NME1 BMP8B EHHADH TIMELESS NR4A1 CDC14B ENPP1 ATP8B1 GRAP2 ARRDC3 PCID2 FAM177B NOXO1 IFNGR2 CD320 HMGN3 SHISA3 RBM8A NOP2 ARHGAP1 HPRT1 PSEN1 ADGRF5 ANKRD37 PTTG1IP SHMT1 PROM2 GPN1 ZBTB2 UCP3 BORCS7 PCGF6 HSPH1 EPDR1 HS1BP3 RRP9 CDK8 TMEM70 PRSS12 HHLA2 KRTCAP3 ACTR5 GOT2 SLC5A6 MAK16 PPIL1 ATG2B ATP5PB MRPL1 MRPL39 RPLP2 SLC25A33 ENTPD8 APLP2 RAB17 ILF3 TMEM238 ZNF239 CTSA LRR1 NCOR1 PIP5K1B DDX31 URB1 XPO4 FSD2 DPF3 H2AC6 SNRPD1 FTCDNL1 ATIC NATD1 TBC1D22A PABIR1 SNU13 RPL27 C1QTNF12 CCDC28A CXCL16 POLR3K FLCN SYS1 DNAJA3 METTL2A TPSD1 SEMA3C RPS15 NXT1 ZNF280B CISD1 CA13 TOMM34 RPS3A GINS2 PTEN HACD3 OTUD5 TIMM23 ZNF770 POLR3C IPO13 PFKFB4 FBXO32 FUS G0S2 PINX1 SSBP1 ABCD1 NASP SRP72 LDHB GRB7 GADD45GIP1 NEDD9 LAMP2 OSER1 TUBGCP5 RRP12 DAP3 YIPF3 PLSCR4 SETD6 TRMT10C REL NDC1 ERH FNDC10 BBS12 CCNE1 MST1 RBBP8NL TMEM50A SRSF10 GSDME RABGGTB SMIM5 ZFAND4 HIVEP3 SEPHS2 STOML1 PRMT3 SERINC1 DIABLO HMGN1 CDHR5 GOLT1A RBMX NAGPA MYBPC1 ATL3 CLIC4 SRFBP1 NAA15 DKC1 ACRBP EIF4EBP2 CHAD PRDX5 PPP1R15A SRPK1 TRIM41 DNAJC9 ENTR1 PRADC1 MYO19 RPL19 MRPS33 DLD TIMM17A NPM1 EEF2KMT WDHD1 SMU1 MON1A TENT5A L1TD1 RIGI RNF13 NDUFS8 PKDREJ CDK2 NPPA POLD4 NHEJ1 RPL7A TRHDE EPB41L3 MRPS12 PIGV ACVRL1 ZMYND12 KRTAP5-1 MYPN S100P RWDD4 POLR2K KIF9 EGR1 ABT1 TARBP1 PRDM15 NEK9 CCT2 POLR1B NOL11 RANBP2 MRPL12 CDC6 RPS13 TRIM7 GPATCH4 SACK1G GMCL1 EED RPAIN SPRYD4 TEAD4 YPEL5 AUNIP ADO PDCD5 POGLUT3 ABCC2 CYP39A1 FAM167A RPL4 NME4 NOPCHAP1 MRPL46 NBR1 AVL9 GGCT PRPF19 ZNF675 PPAN WDR4 SLC27A2 GALNT7 ELMOD2 NEMF ADGRF1 NDUFAF4 HNRNPA3 BBC3 PDCD11 FMO5 DHX57 HSPA9 SEH1L PLEKHA1 MARF1 FAABTP GLIPR2 PPID ITGB3BP CLIC3 RBM17 SRPRB DEFA6 FBL RPS19 FARS2 ACY3 NHP2 CCNDBP1 CCT3 SORT1 MXD4 FUT4 ALG3 TAT MANEAL PCK1 POLD2 SRM NFKBIZ NABP1 EXOSC8 C11orf58 SCAMP3 PERP TCOF1 TMCC3 MFF RPL5 CFTR TESK2 MKNK2 NR4A2 APEX1 CAAP1 SLC31A2 GNL2 PLPP6 TCTA BANF1 ADM LARGE1 IPO4 POLR1G GRB10 RANBP6
